Source: Rummagene, which extracts columns of genes from supplementary tables. Genes are given as human symbols even where the study used another organism, and not in the table's order.

Genes (9): C12orf57 C2 C3 C4A C5 C7 C9 PLAC8 SUPT20H
Column: ao5c00871_si_001.pdf-0-Atom_1

Genes (8): C12orf57 C2 C4A C5 C7 C9 PLAC8 SUPT20H
Column: ao5c00871_si_001.pdf-1-Atom_2

Paper: PMC12273601
